Paper: PMC5442765 (part 2 of 3)
Source: Rummagene, which extracts columns of genes from supplementary tables. Genes are given as human symbols even where the study used another organism, and not in the table's order.

Column: SCT3-6-0748-s003.xlsm-NL_DEGs-Unnamed_7
Caption: Supporting Information  Click here for additional data file
Genes (2480): A4GALT, ABCA1, ABCA3, ABCA4, ABCC4, ABCF1, ABHD11, ABHD17B, ABHD2, ABHD3, ABHD5, ABTB2, ACADL, ACBD5, ACE, ACOXL, ACP2, ACP3, ACSBG1, ACSL5, ACSS1, ACSS3, ACTL10, ACTR3C, ACVR1, ACVR2A, ACVR2B, ACVRL1, ADA2, ADAM10, ADAM22, ADAM28, ADAM32, ADAMTS10, ADAMTS17, ADAMTS4, ADAMTS9, ADAMTSL1, ADCY1, ADCY2, ADCY5, ADD3, ADGRF1, ADGRL1, ADGRV1, ADH1C, ADPRH, ADRB1, ADRB2, AEN, AFAP1, AFDN, AFF3, AFTPH, AGFG2, AGO2, AGT, AGXT, AHI1, AHR, AHRR, AK9, AKAP1, AKNA, AKT3, ALCAM, ALDH1A3, ALG2, ALKAL1, ALKBH1, ALOX5, ALPL, ALPP, AMBRA1, AMIGO1, AMOT, AMTN, AMY2B, ANG, ANKAR, ANKLE2, ANKRD1, ANKRD12, ANKRD22, ANKRD28, ANKRD33B, ANKRD36C, ANKS1B, ANO1, ANO5, ANO7, ANXA11, ANXA5, ANXA6, AOC1, AOC2, AP3B2, APBA3, APBB1, APCDD1, APH1B, APLF, APOBEC3A, APOBEC3D, APOL2, APOL3, APOL4, APOL6, APPL2, AQP3, AR, AREL1, ARF4, ARFGAP3, ARFGEF2, ARFGEF3, ARFIP1, ARHGAP12, ARHGAP17, ARHGAP20, ARHGAP26, ARHGAP28, ARHGAP29, ARHGAP42, ARHGAP44, ARHGAP6, ARHGEF26, ARHGEF3, ARHGEF38, ARID2, ARID3B, ARID4B, ARID5A, ARID5B, ARL14, ARMCX3, ARNT2, ARRB1, ARRDC2, ARRDC3, ARRDC4, ART4, ASAP3, ASH1L, ASPHD2, ASRGL1, ASS1, ASTN2, ASXL3, ATF6, ATG13, ATG2A, ATG4A, ATOH8, ATOSA, ATP1B1, ATP2A3, ATP6V0A2, ATP6V0B, ATP6V0D1, ATP6V0E1, ATP6V1G1, ATP8A1, ATP8B1, ATP9A, AUH, AUTS2, AVIL, AXIN2, AZGP1, B2M, B3GAT1, B3GNT2, B3GNT3, B3GNT7, B4GALNT3, B4GALT1, B4GALT5, BACE2, BACH1, BACH2, BAG1, BAG3, BAIAP2L1, BAMBI, BANK1, BANP, BATF, BATF2, BAZ1A, BAZ2B, BBC3, BCAR1, BCAS1, BCL2, BCL2A1, BCL2L11, BCL2L15, BCL3, BCL6, BCL7B, BCL9, BCO1, BEND4, BEND5, BEND7, BEX2, BEX4, BHLHA15, BHLHE41, BID, BIK, BIN1, BIRC2, BIRC3, BLOC1S4, BLTP3A, BMAL1, BMF, BMI1, BMP2, BMP3, BMP6, BMP8B, BMPR1B, BNIP5, BOC, BORCS7, BPGM, BPIFB1, BPIFB2, BRAF, BRD4, BRD8, BRF2, BRINP3, BRPF3, BRSK1, BSN, BSPRY, BST2, BTC, BTG1, BTG3, BTK, BTN2A1, BTN2A2, BTN3A1, BZW1, C11orf68, C11orf71, C11orf96, C14orf39, C16orf89, C17orf100, C17orf67, C1QTNF1, C1R, C1orf115, C1orf198, C1orf226, C2, C2CD3, C2CD4A, C2CD4B, C2orf72, C3orf38, C3orf52, C3orf70, C4A, C4B, C4BPA, C6orf47, C8orf34, C9orf152, CA8, CAB39, CAB39L, CABLES1, CABP4, CACFD1, CACHD1, CACNA1C, CACNA1G, CACNA1H, CACNA2D1, CACNA2D2, CACNB2, CACNG4, CADM1, CALCA, CALHM2, CALHM3, CAPN13, CAPN2, CAPN8, CASD1, CASP10, CASP7, CASTOR2, CBR3, CBX6, CBX7, CCDC117, CCDC126, CCDC13, CCDC136, CCDC146, CCDC148, CCDC149, CCDC160, CCDC186, CCDC73, CCDC83, CCDC85A, CCDC89, CCDC97, CCK, CCL2, CCL20, CCL22, CCL28, CCL7, CCNJL, CCPG1, CCSER1, CD177, CD180, CD200, CD2AP, CD302, CD38, CD40, CD47, CD55, CD59, CD63, CD69, CD7, CD74, CD8B, CD8B2, CDC14A, CDC14B, CDC34, CDC37L1, CDC42EP1, CDC42EP2, CDC50A, CDC50B, CDKL4, CDKN1B, CDKN2AIP, CDKN2B, CDYL2, CEACAM1, CEACAM3, CEACAM7, CEBPB, CEBPD, CECR2, CEMIP2, CEP162, CFAP43, CFAP69, CFAP70, CFAP90, CFAP91, CFB, CFI, CFLAR, CGAS, CGN, CGNL1, CGREF1, CGRRF1, CHAC1, CHD6, CHD7, CHDH, CHI3L2, CHIC1, CHIC2, CHKA, CHL1, CHMP2B, CHMP4B, CHMP4C, CHMP7, CHN1, CHN2, CHORDC1, CHPT1, CHRM1, CHRNA2, CHRNA7, CHST1, CHST2, CHST8, CHST9, CHSY3, CHUK, CIB2, CIITA, CILK1, CILP2, CIMAP1B, CIRSR, CITED1, CITED2, CLCF1, CLCN7, CLDN1, CLDN12, CLDN14, CLDN23, CLDN3, CLDN4, CLDN6, CLDN7, CLDN8, CLDN9, CLEC7A, CLIC4, CLIC5, CLIC6, CLINT1, CLK1, CLK4, CLU, CLUL1, CLVS2, CMPK2, CMTM3, CMTM8, CMYA5, CNKSR2, CNN1, CNN3, CNNM1, CNNM2, CNNM3, CNNM4, CNPY3, CNR1, CNST, CNTN3, CNTNAP2, COBL, COG5, COL11A2, COL22A1, COL24A1, COL25A1, COL26A1, COL3A1, COL6A2, COL6A6, COL9A1, COL9A2, COLEC10, COLEC12, COMMD5, COQ10B, COQ8A, COXFA4L3, CP, CPAMD8, CPB1, CPE, CPEB3, CPED1, CPM, CPNE4, CPNE9, CPO, CPQ, CPSF7, CPXM1, CRACR2B, CRAMP1, CRB3, CREB3, CREB3L1, CREBBP, CREBL2, CREBRF, CREM, CRHR1, CRISPLD2, CRPPA, CRTAC1, CRTC2, CRTC3, CRY1, CRYM, CSF1, CSF2, CSF2RB, CSF3R, CSGALNACT1, CSGALNACT2, CSKMT, CSRNP2, CST1, CST6, CTCF, CTDP1, CTDSP2, CTNNA1, CTNND1, CTNND2, CTNS, CTSB, CTSE, CTSF, CTSO, CTSS, CTXN1, CUBN, CX3CL1, CXADR, CXCL1, CXCL10, CXCL11, CXCL16, CXCL17, CXCL2, CXCL3, CXCL6, CXCL8, CXCL9, CXXC4, CXXC5, CXorf65, CYB561D2, CYB5A, CYBRD1, CYFIP2, CYLD, CYP1B1, CYP24A1, CYP27A1, CYP2J2, CYP2U1, CYP4X1, CYP4Z1, CYP7B1, CYSTM1, CYTH1, DAB2, DACH1, DACT1, DAGLA, DAP, DAPK1, DAZAP2, DBNDD1, DCAF12, DCDC2, DCLK1, DCLK2, DDAH1, DDIT4L, DDR2, DDX23, DDX3X, DDX5, DDX52, DDX60, DEDD2, DENND11, DENND2D, DENND5A, DEPTOR, DGKD, DGKE, DHRS3, DHRS7, DHRS7B, DHX32, DHX9, DIP2C, DIRAS2, DISC1, DISP1, DKK1, DLG3, DLGAP1, DLL4, DMBT1, DMGDH, DNAH12, DNAH5, DNAH7, DNAH8, DNAJA1, DNAJB9, DNAJC12, DNAJC14, DNAJC3, DNALI1, DNASE2B, DNTTIP1, DOC2B, DOK1, DOP1B, DOT1L, DPP4, DPYS, DPYSL3, DRAM1, DRC10, DRD1, DSEL, DTX3L, DUOXA2, DUSP10, DUSP16, DUSP3, DUSP8, DYNLT3, DYRK1A, E2F3, E2F6, EBF4, EBI3, ECE1, EDN1, EEF1A2, EEIG1, EEPD1, EFCAB13, EFCAB6, EFHD1, EFNA1, EFR3A, EIF1B, EIF2AK3, EIF4A3, EIF4E3, EIF5, ELAPOR1, ELF1, ELF2, ELF3, ELK3, ELOVL7, EMID1, EMILIN2, EML5, EMSY, ENOX1, ENPP1, ENPP3, ENPP4, ENPP5, ENPP6, ENTPD5, ENTPD8, ENTREP1, ENTREP2, EP300, EPB41L5, EPC1, EPC2, EPCAM, EPHA10, EPHA5, EPHA7, EPHB2, EPM2AIP1, EPOP, EPS8, EPS8L3, EPSTI1, ERAP1, ERBB2, ERBB3, ERBB4, ERBIN, ERC2, ERICH5, ERLN, ERN1, ERN2, ERO1B, ESAM, ESRRG, ETNK1, ETS1, ETV7, EVA1B, EVX2, EXOC3L4, EXOC6, F2RL1, FAAH2, FAM107A, FAM107B, FAM110B, FAM124A, FAM13B, FAM149A, FAM171A1, FAM174B, FAM184A, FAM221A, FAM221B, FAM222A, FAM3B, FAM3C, FAM3D, FAM43A, FAM47E-STBD1, FAM50B, FAR2, FARP1, FBLN5, FBP1, FBXL13, FBXL14, FBXL7, FBXO11, FBXO32, FBXO33, FBXO34, FCHO2, FCMR, FERMT2, FEZ2, FFAR2, FFAR4, FGD6, FGF13, FGF19, FGF2, FGFR1, FGL2, FHAD1, FHDC1, FHL2, FICD, FIZ1, FKRP, FLCN, FLNC, FLOT1, FMN1, FMO2, FMO5, FMOD, FN1, FNBP1, FNBP1L, FNDC3A, FNIP1, FNIP2, FOLH1, FOLR1, FOXA1, FOXA3, FOXJ1, FOXO3, FOXO3B, FOXO4, FOXO6, FOXP1, FOXP4, FRAT1, FRAT2, FRK, FRMD3, FRMPD3, FSTL1, FTH1, FUCA1, FUT2, FUT4, FUT9, FYB2, FZD10, FZD3, FZD7, FZD8, G0S2, GAB2, GABARAP, GABARAPL1, GABARAPL2, GABPB1, GABRB3, GABRG3, GABRP, GABRR2, GADD45G, GALNT10, GALNT15, GALNT17, GALNT4, GALNT7, GALNT9, GAREM1, GAS7, GATA2, GATA6, GATM, GBGT1, GBP1, GBP2, GBP3, GBP4, GBP5, GCA, GCC2, GCH1, GCM1, GCNA, GCNT2, GCNT3, GCOM1, GDE1, GDF7, GDPD1, GDPD5, GDPGP1, GEM, GFPT2, GFUS, GINM1, GJA4, GJB1, GJB4, GJC3, GK, GKAP1, GLB1L3, GLCCI1, GLIPR2, GLIS2, GLIS3, GLYR1, GMDS, GMEB1, GMPR, GNA14, GNAZ, GNE, GNG4, GNG5, GOLM2, GOLPH3, GOLPH3L, GOLT1A, GORAB, GP2, GPANK1, GPAT4, GPBP1, GPC4, GPM6B, GPR137, GPR137B, GPR137C, GPR143, GPR160, GPR27, GPR35, GPR37, GPR37L1, GPRASP1, GPRC5B, GPRC5C, GRAMD2B, GRB10, GRB7, GREB1, GREB1L, GRID1, GRIK2, GRK3, GSN, GSTA1, GSTM1, GTF2A2, GTF2B, GTF2IRD1, GTF2IRD2B, GTPBP1, GTPBP10, GUCY1A1, GUCY1A2, GUCY1B1, GUCY2C, GULP1, GYG1, GYPC, H1-6, H2AJ, HAAO, HAPLN3, HAS2, HBP1, HCAR2, HCAR3, HDAC9, HDX, HEATR5A, HERC5, HERC6, HES4, HGD, HHEX, HIC1, HID1, HIPK1, HIVEP1, HIVEP2, HIVEP3, HLA-A, HLA-B, HLA-C, HLA-DMA, HLA-DMB, HLA-DOA, HLA-DPA1, HLA-DQA1, HLA-DQA2, HLA-DRA, HLA-DRB1, HLA-DRB5, HLA-E, HLA-F, HM13, HMCN2, HMGA1, HMGCS2, HNF1B, HNF4G, HNMT, HNRNPH2, HORMAD1, HOXB13, HOXB2, HOXB3, HPCA, HRH1, HS3ST1, HS3ST2, HS3ST3B1, HS3ST4, HS6ST3, HSD17B11, HSD17B14, HSD17B2, HSH2D, HSP90AA1, HSPA1A, HSPA1B, HSPA1L, HSPA6, HSPBAP1, HSPH1, HTR1D, HUNK, HYDIN, ICA1, ICAM1, ICOSLG, IDE, IDO1, IER5L, IFI27, IFI30, IFI44, IFI44L, IFI6, IFIH1, IFIT1, IFIT3, IFIT5, IFNAR1, IFNAR2, IFNGR1, IFNGR2, IFRD1, IGFBP3, IHH, IKBKE, IKZF3, IL10RA, IL13RA1, IL13RA2, IL15, IL15RA, IL17C, IL17RB, IL17REL, IL19, IL1R1, IL23A, IL2RG, IL32, IL33R, IL34, IL4I1, IL6, IL6R, IL7, ILDR1, ILF2, ING1, INHBB, INPP1, INPP5J, INPP5K, INSR, IP6K1, IP6K3, IQGAP2, IRAK2, IRF1, IRF2, IRF7, IRF8, IRGQ, IRS2, ISG15, IST1, ITGA2, ITGA9, ITGAM, ITGAV, ITGB3, ITGB6, ITGB8, ITIH2, ITIH6, ITM2C, ITPKC, ITPRIPL2, ITSN2, JADE3, JAK1, JAKMIP1, JCAD, JMJD1C, JMJD6, JPH1, JTB, JUND, KALRN, KANSL1L, KAT6A, KAT8, KCNC3, KCND3, KCNE3, KCNG3, KCNH6, KCNH8, KCNJ11, KCNJ12, KCNJ18, KCNK1, KCNK15, KCNK5, KCNN2, KCNQ1, KCNS3, KCTD14, KDM5C, KDM6A, KDM7A, KIAA1217, KIAA1549, KIAA1958, KIF13B, KIF1A, KIF27, KIF5C, KISS1, KL, KLC2, KLF11, KLF15, KLF3, KLF9, KLHDC1, KLHDC3, KLHDC7A, KLHDC7B, KLHL23, KLHL24, KLHL25, KLHL41, KLHL5, KLK1, KLK2, KLK3, KLK4, KMO, KMT2E, KPNA4, KPNA7, KRT18, KRT20, KRT23, KRT36, KRT39, KRT7, KRT8, KRT80, KRT86, KRTAP13-2, KRTAP3-1, KRTAP3-2, KYNU, L3MBTL3, L3MBTL4, LACTB, LAMC2, LARGE1, LARP6, LATS2, LAYN, LBH, LCA5, LCK, LCN2, LCOR, LCP1, LDLRAD4, LGALS3, LGALS9, LGMN, LHFPL2, LIF, LIFR, LIMCH1, LIMS3, LIN7A, LIPH, LITAF, LMAN1L, LMO2, LMO7, LNX1, LONRF1, LONRF2, LONRF3, LOXL4, LPCAT3, LPIN2, LPL, LPP, LRCH2, LRG1, LRIG1, LRP10, LRP1B, LRP2, LRP3, LRP6, LRRC2, LRRC26, LRRC31, LRRC37B, LRRC4, LRRC49, LRRFIP2, LRRN1, LSAMP, LSMEM1, LTB, LTF, LURAP1L, LY75, LYN, LZTS3, MAB21L4, MACC1, MACO1, MAF1, MAFA, MAFF, MAFG, MAFK, MAGEF1, MAGEH1, MAGI1, MAK, MAL2, MALL, MAML2, MAML3, MAN1A1, MAN1C1, MAN2A2, MANEAL, MAP1S, MAP2, MAP2K3, MAP3K1, MAP3K13, MAP3K3, MAP3K8, MAPK4, MAPK8, MAPK8IP1, MAPK8IP2, MAPKAPK2, MARCKS, MARCKSL1, MARVELD3, MAX, MB, MBOAT1, MBP, MCF2L, MCOLN1, MDK, ME3, MECOM, MED12, MED12L, MED13, MED26, MEF2C, MEGF10, MEIS3, MERTK, MESP1, MET, METTL18, MEX3A, MFHAS1, MFSD1, MFSD12, MFSD6L, MGA, MGAT4A, MGRN1, MIA3, MID2, MINAR1, MINPP1, MISP, MITF, MLPH, MLXIP, MLYCD, MMD, MME, MMP13, MMP20, MMP24, MMP7, MOGAT2, MOSMO, MOXD1, MPDZ, MPPED2, MPZL3, MRPS24, MRPS6, MS4A14, MS4A7, MSANTD2, MSI1, MSMB, MSX2, MTMR3, MTUS1, MTUS2, MUC12, MUC17, MUC2, MUC20, MUC3A, MUC5AC, MX1, MX2, MYB, MYBPC2, MYD88, MYEF2, MYH14, MYH3, MYL9, MYLIP, MYO3A, MYO5C, MYO6, MYRIP, MYZAP, N4BP2L1, NADK, NALF2, NAMPT, NANOS3, NANS, NAPEPLD, NAT1, NAV2, NBEA, NCAM2, NCCRP1, NCEH1, NCK1, NCK2, NCMAP, NCOA1, NCOA2, NCOA7, NDFIP1, NDRG4, NEBL, NECAB1, NECAP2, NECTIN2, NECTIN3, NEDD9, NEFH, NEO1, NES, NEU1, NEURL3, NEXMIF, NFAT5, NFATC1, NFATC2, NFE2L3, NFIB, NFIL3, NFKB1, NFKB2, NFKBIA, NFKBIB, NFKBIE, NGRN, NHERF2, NHSL2, NIPA2, NIPBL, NKD2, NKIRAS1, NKX3-1, NLK, NLRC5, NLRP7, NMI, NOS1AP, NOS2, NOSTRIN, NOX1, NPAS2, NPAS3, NPC1, NPR1, NPR2, NPTX1, NPTX2, NPTXR, NPY, NPY1R, NR2C1, NR2C2, NR3C2, NR6A1, NRF1, NRG3, NRXN3, NSF, NSUN3, NSUN7, NT5C2, NTF3, NTN1, NTN4, NTNG2, NTRK2, NTRK3, NUB1, NUP210, NUP88, NUP98, NUPR2, NXF1, NXPE2, NXPE4, NXT2, OAS1, OBSL1, OCLN, ODR4, OGFR, OLFM1, OLFM2, OLFM4, OPRK1, OSER1, OSTM1, OTUB2, OTUD3, OTUD4, OTUD7A, OTULINL, OVOL2, OXER1, P2RX4, PAK3, PALM, PALM3, PALS1, PANX2, PAPSS2, PARD3B, PARD6B, PARM1, PARP11, PARP12, PARP14, PARP9, PATL1, PATL2, PATZ1, PAWR, PAX8, PCBP1, PCDH1, PCDH19, PCDH8, PCDHB4, PCDHGA7, PCDHGB2, PCDHGB5, PCDHGB6, PCGF5, PDC, PDE10A, PDE11A, PDE1A, PDE3A, PDE4A, PDE4B, PDE4C, PDE5A, PDE6B, PDE8B, PDE9A, PDGFB, PDGFD, PDGFRA, PDGFRL, PDIK1L, PDK4, PDLIM3, PDS5B, PDZD8, PDZK1IP1, PDZRN3, PEA15, PEAK1, PECAM1, PEG3, PELI2, PEX11A, PEX13, PEX2, PF4V1, PGAP6, PGBD5, PGC, PGCKA1, PGGHG, PGM2L1, PGM5, PHACTR2, PHC2, PHETA1, PHETA2, PHF1, PHF11, PHF12, PHF21B, PHF8, PHIP, PHKG2, PHLPP2, PIAS1, PID1, PIEZO2, PIGH, PIGR, PIK3AP1, PIK3CA, PIK3CB, PIK3CD, PIK3R3, PIM3, PINK1, PIP, PIP4K2A, PIP5K1B, PIP5K1C, PISD, PITPNC1, PITRM1, PIWIL4, PKDCC, PKN1, PKNOX2, PLA1A, PLA2G2A, PLA2G2F, PLA2G4C, PLA2G7, PLAAT3, PLAAT4, PLAAT5, PLAT, PLAUR, PLCB1, PLCB4, PLCH1, PLCL2, PLEKHA3, PLEKHA6, PLEKHB1, PLEKHF1, PLEKHG4B, PLEKHG7, PLEKHO1, PLIN1, PLIN5, PLPP1, PLPP2, PLPP3, PLPP5, PLPP6, PLS1, PLSCR1, PLSCR4, PLXDC2, PLXNA4, PLXND1, PM20D2, PMEPA1, PML, PNLDC1, PNMA1, PNPLA7, PNPLA8, PNRC1, PODXL, POLB, POLR2K, POLR3C, POPDC1, POPDC2, POTEE, POTEF, POTEH, POTEI, POTEM, POU2AF3, POU2F3, POU6F1, PPARGC1A, PPFIA1, PPFIBP2, PPM1A, PPM1B, PPM1D, PPM1E, PPM1H, PPM1L, PPP1R12B, PPP1R12C, PPP1R14D, PPP1R15B, PPP1R1B, PPP1R3F, PPP1R9A, PPP2R5B, PPP2R5E, PPP4R4, PRDM16, PRDM8, PREX1, PREX2, PRKAA2, PRKAR2B, PRKCA, PRKCE, PRKD1, PRLR, PRMT2IP, PROX1, PRR15, PRR15L, PRRT3, PRRX1, PRRX2, PRSS22, PRSS50, PSEN1, PSMA3, PSMA6, PSMB10, PSMB8, PSMB9, PSMC4, PSME2, PSME4, PSPC1, PSTPIP2, PTBP2, PTCHD1, PTGER2, PTGER3, PTGES, PTGES2, PTGS2, PTN, PTP4A2, PTP4A3, PTPN21, PTPRB, PTPRD, PTPRH, PTPRJ, PTPRK, PTPRN2, PTPRR, PTTG1IP, PTX3, PUM2, PUS10, PXDC1, PXDN, QKI, R3HCC1L, RAB11FIP1, RAB15, RAB19, RAB20, RAB39B, RAB3B, RAB3IP, RAB42, RAB43, RAB5IF, RAB6B, RAB9A, RAI2, RALGAPA2, RALGPS1, RANBP10, RANBP17, RAP1GAP, RAPGEF2, RAPH1, RARA, RARB, RARRES2, RASD1, RASD2, RASEF, RASGEF1B, RASGRF2, RASGRP3, RASL11A, RASSF3, RAVER1, RB1CC1, RBBP5, RBM11, RBM18, RBM22, RBM23, RBM47, RBM7, RBP4, RBPJ, RCAN1, RCN1, RDH10, RELA, RELB, REN, REPIN1, REPS2, RERE, RERG, RESF1, RET, RETREG1, RFFL, RFK, RFLNA, RFX3, RFX5, RGCC, RGL1, RGL3, RGMA, RGS1, RGS6, RGS9, RHBDF1, RHBDL3, RHEB, RHOB, RHOF, RHOQ, RHOU, RHPN2, RIC3, RICTOR, RIGI, RIMS1, RIPK2, RIPK3, RIPOR2, RIPOR3, RMC1, RMND5A, RND1, RNF10, RNF103, RNF11, RNF115, RNF122, RNF144A, RNF145, RNF146, RNF150, RNF157, RNF186, RNF19A, RNF19B, RNF207, RNF213, RNF223, RNF24, RNF38, RNFT1, ROBO1, ROR2, RORB, RPIA, RPP25, RPRD1B, RPS6KA3, RPS6KB1, RRAGD, RSAD2, RSBN1, RSRC2, RTCB, RTL5, RTN1, RTP4, RUBCNL, RUNDC1, RUNX1, RUNX2, RYBP, S1PR2, S1PR3, SAA1, SACK1E, SAFB2, SAMD12, SAMD9L, SAMHD1, SAR1B, SARM1, SAT1, SATB1, SAV1, SBK1, SBNO2, SCAF8, SCAMP2, SCAMP5, SCAND1, SCARF1, SCARF2, SCCPDH, SCD5, SCGB2A1, SCMH1, SCN3B, SCN8A, SCRN1, SCUBE2, SCUBE3, SCYL3, SDC2, SDC3, SDC4, SDCBP, SDF2, SDK1, SDR16C5, SEC11C, SEC24A, SEC24D, SECISBP2, SECISBP2L, SECTM1, SELENBP1, SELENOK, SELENOM, SELENOP, SEMA3C, SEMA3E, SEMA7A, SERF1B, SERPINA11, SERPINA3, SERPINB1, SERPINB11, SERPINB9, SERPING1, SESTD1, SF3B4, SFMBT1, SFMBT2, SGCD, SGMS1, SGMS2, SGPP2, SGSH, SGSM1, SH2D4A, SH3BGRL2, SH3BP4, SH3BP5, SH3D19, SH3RF1, SHB, SHC2, SHH, SHISA2, SHISA6, SHLD3, SHROOM1, SHROOM3, SIDT1, SIGIRR, SIN3A, SIPA1L2, SIRAL1, SIRT1, SIRT6, SIX1, SIX4, SKAP1, SKIL, SLAIN1, SLC11A2, SLC12A2, SLC12A7, SLC14A1, SLC15A1, SLC15A2, SLC15A3, SLC16A10, SLC16A11, SLC17A5, SLC18A2, SLC18B1, SLC19A2, SLC1A1, SLC1A2, SLC22A17, SLC22A4, SLC24A3, SLC25A29, SLC25A37, SLC25A45, SLC25A53, SLC26A11, SLC26A5, SLC29A3, SLC2A10, SLC2A12, SLC2A4, SLC30A2, SLC30A4-AS1, SLC30A7, SLC34A2, SLC35A4, SLC35B1, SLC35F1, SLC36A4, SLC37A1, SLC37A3, SLC38A11, SLC38A12, SLC38A7, SLC39A7, SLC40A1, SLC41A1, SLC41A2, SLC43A1, SLC43A2, SLC44A4, SLC45A3, SLC45A4, SLC49A3, SLC4A2, SLC4A4, SLC51A, SLC52A3, SLC5A3, SLC5A6, SLC5A8, SLC60A1, SLC67A2, SLC6A14, SLC6A20, SLC7A2, SLC8B1, SLC9A2, SLC9A7, SLC9A8, SLCO3A1, SLCO5A1, SLIT2, SLMAP, SMAD3, SMAD6, SMAD9, SMC5, SMCO2, SMCR8, SMG5, SMIM14, SMIM22, SMIM31, SMNDC1, SMOX, SMPD1, SMPD2, SMPD3, SMURF1, SNAI1, SNAP23, SNCAIP, SNED1, SNTB1, SNX16, SNX22, SNX8, SNX9, SOCS2, SOCS3, SOCS5, SOCS6, SOD2, SOD3, SON, SORBS1, SORBS2, SORD, SOWAHA, SOWAHB, SOX4, SOX8, SP100, SP140L, SP4, SP6, SP8, SPAG1, SPARCL1, SPART, SPATA13, SPATA2, SPATA6L, SPEN, SPHK1, SPIB, SPINDOC, SPINK1, SPINT1, SPNS3, SPOCK1, SPOCK2, SPOP, SPPL2A, SPRING1, SPRY1, SPTB, SQOR, SQSTM1, SRARP, SRCAP, SRCIN1, SRD5A3, SRFBP1, SRPK1, SRPRA, SRSF12, SSBP3, SSTR2, SSTR5, SSU72, ST3GAL1, ST6GAL1, ST8SIA1, STAG1, STAM2, STARD10, STARD13, STAT1, STAT5A, STEAP2, STEAP4, STK38, STK38L, STK39, STK40, STOM, STPG3, STRA6, STRBP, STS, STX11, STX18, STX19, STX3, STX5, STXBP3, STXBP6, SUPT4H1, SUSD1, SUSD4, SUSD6, SV2B, SV2C, SVIP, SWAP70, SYCP2, SYNGR1, SYNGR2, SYNJ2, SYNJ2BP, SYNM, SYNPO2, SYNRG, SYS1, SYT17, SYT9, SYTL2, SYTL4, SYTL5, TAB2, TACC1, TACSTD2, TAF7, TAFA5, TAGLN, TAMALIN, TANK, TAP1, TAPBP, TAPBPL, TAX1BP1, TBC1D1, TBC1D15, TBC1D17, TBC1D22B, TBC1D30, TBC1D9, TBCEL, TBK1, TBKBP1, TBX19, TBX3, TBXAS1, TC2N, TCEAL2, TCEANC, TCF7, TCIM, TDRD6, TDRD7, TEAD4, TENM1, TENT5A, TENT5C, TEP1, TESC, TET1, TEX9, TFAP2C, TFF1, TFPI, TGFB2, TGFB3, TGFBR3, TGM2, THRA, THRB, THSD7A, THSD7B, TIAM2, TICAM1, TIFA, TIGD7, TIMP2, TJP2, TJP3, TLCD4, TLCD5, TLE1, TLE2, TLE3, TLR1, TLR2, TLR3, TLR4, TLR6, TM2D2, TM4SF1, TM9SF2, TMC1, TMC5, TMC6, TMCO4, TMED5, TMEFF2, TMEM106A, TMEM106B, TMEM115, TMEM121B, TMEM127, TMEM132A, TMEM140, TMEM150C, TMEM156, TMEM165, TMEM170B, TMEM178B, TMEM184B, TMEM184C, TMEM217, TMEM220, TMEM248, TMEM26, TMEM37, TMEM38B, TMEM47, TMEM50A, TMEM51, TMEM59, TMEM63A, TMEM92, TMEM98, TMOD1, TMPRSS13, TMPRSS2, TMPRSS3, TMSB15A, TMTC2, TNF, TNFAIP2, TNFAIP3, TNFAIP8, TNFRSF10C, TNFRSF11B, TNFRSF18, TNFRSF19, TNFRSF1B, TNFRSF21, TNFSF10, TNFSF14, TNFSF15, TNIP1, TNIP2, TNNC1, TNRC6C, TOM1, TOP1, TOR1B, TOX3, TP53BP2, TP53I11, TP53INP1, TP53INP2, TP53RK, TPM1, TRAF1, TRAF2, TRAF3, TRAF4, TRAFD1, TRAK2, TRANK1, TRAPPC14, TRIB1, TRIB2, TRIM2, TRIM22, TRIM23, TRIM31, TRIM36, TRIM47, TRIM62, TRIM63, TRIM68, TRIM69, TRIM8, TRIO, TRMO, TRO, TRPC4, TRPM8, TRPV6, TRRAP, TSC22D1, TSC22D2, TSC22D4, TSPAN1, TSPAN12, TSPAN13, TSPAN15, TSPAN2, TSPAN3, TSPAN6, TSPAN8, TSPOAP1, TSPYL5, TSTD2, TTC33, TTC38, TTC39A, TTC6, TTC9, TTLL6, TUB, TUBA1A, TUBB2B, TUBB4B, TUBD1, TUFT1, TULP4, TXNDC16, TXNIP, TXNRD1, TYMP, UBASH3A, UBB, UBD, UBE2D1, UBE2D4, UBE2H, UBE2J1, UBE2L6, UBE2QL1, UBL3, UBQLN4, UBTD2, UBXN10, UCP3, UGCG, UGT2B15, UNC5D, UNC80, USF1, USP11, USP12, USP37, USP38, USP42, USP44, USP50, USP53, USP54, USP6NL, UST, UTP14C, UVRAG, VASH2, VASN, VCAM1, VEZF1, VGLL3, VHL, VMA12, VNN1, VNN2, VPS18, VPS37C, VSIG10, VSIG2, VSTM2L, VSTM5, VTCN1, VWA5A, WAC, WARS1, WBP1L, WBP2, WDR24, WDR45, WDR45B, WDR48, WDR49, WDR89, WDTC1, WFDC10B, WFDC2, WFDC3, WFS1, WHAMM, WIF1, WIPF1, WIPI2, WNK2, WNK3, WNT5B, WNT7B, WSCD1, WTAP, WWC1, WWP1, WWP2, XAF1, XBP1, XKR9, XYLT1, YIPF1, YLPM1, YPEL1, YPEL2, YPEL3, YWHAH, ZBP1, ZBTB10, ZBTB18, ZBTB20, ZBTB21, ZBTB26, ZBTB34, ZBTB38, ZBTB42, ZBTB44, ZBTB46, ZBTB7C, ZC3H10, ZC3H12A, ZC3H12C, ZC3H4, ZCCHC12, ZDHHC13, ZDHHC14, ZDHHC15, ZDHHC21, ZDHHC23, ZEB1, ZFAND3, ZFAND4, ZFAND5, ZFAND6, ZFAT, ZFHX2, ZFP14, ZFP3, ZFP36L2, ZFYVE26, ZG16B, ZHX2, ZKSCAN8, ZMAT1, ZMYND15, ZNF10, ZNF12, ZNF124, ZNF135, ZNF136, ZNF14, ZNF141, ZNF143, ZNF184, ZNF211, ZNF217, ZNF232, ZNF239, ZNF24, ZNF253, ZNF254, ZNF260, ZNF263, ZNF267, ZNF286A, ZNF3, ZNF32, ZNF320, ZNF322, ZNF331, ZNF33A, ZNF33B, ZNF347, ZNF365, ZNF385B, ZNF394, ZNF396, ZNF415, ZNF417, ZNF418, ZNF420, ZNF429, ZNF43, ZNF433, ZNF439, ZNF442, ZNF454, ZNF468, ZNF469, ZNF483, ZNF493, ZNF506, ZNF513, ZNF552, ZNF564, ZNF571, ZNF572, ZNF582, ZNF583, ZNF594, ZNF606, ZNF608, ZNF610, ZNF613, ZNF615, ZNF649, ZNF660, ZNF662, ZNF664, ZNF669, ZNF672, ZNF678, ZNF680, ZNF69, ZNF701, ZNF708, ZNF710, ZNF763, ZNF776, ZNF782, ZNF79, ZNF823, ZNF827, ZNF835, ZNF836, ZNF844, ZNF852, ZNF853, ZNF875, ZNF879, ZNF880, ZNF91, ZNF92, ZNFX1, ZRANB1, ZSCAN16, ZSCAN2, ZSCAN31, ZSCAN9, ZSWIM4, ZSWIM5, ZSWIM6, ZSWIM8

Column: SCT3-6-0748-s002.xlsm-Up_in_W_L-Unnamed_7
Caption: Supporting Information  Click here for additional data file
Genes (1187): AADAT, ABCB11, ABCG2, ABLIM2, ABLIM3, ACAT2, ACBD7, ACER3, ACKR4, ACLY, ACOX2, ACP5, ACSS2, ACTB, ACTN1, ACTRT3, ADAM8, ADAMTS12, ADAMTS14, ADAMTSL4, ADAP2, ADGRE2, ADGRG2, AEBP1, AFAP1L1, AFAP1L2, AGAP2, AGMAT, AGPAT4, AHNAK2, AHSG, AKR1B10, ALDH3B2, ALDOC, ALG1L2, ALOX12B, ALOX15B, ALOXE3, ANGPTL2, ANK1, ANKRD1, ANKRD35, ANKRD36, ANKRD36B, ANKRD36C, ANLN, ANPEP, APCDD1L, APLN, APOBEC3B, AQP5, AQP6, AQP9, ARHGAP11A, ARHGAP11B, ARHGAP19, ARHGAP25, ARHGAP30, ARHGAP33, ARHGAP40, ARHGAP45, ARHGDIB, ARHGDIG, ARHGEF2, ARHGEF39, ARHGEF4, ARL6IP1, ARTN, ASB2, ASB9, ASF1B, ASIC1, ASIC2, ASPM, ATAD2, ATAD5, ATP10A, ATP10B, ATP12A, ATP8B2, ATP8B3, AUNIP, AURKA, AURKB, AXL, B3GNT4, BCL2L12, BEAN1, BHLHA15, BIRC5, BLID, BLM, BNIPL, BORA, BPIFC, BRCA1, BRCA2, BRIP1, BUB1, BUB1B, C11orf91, C12orf75, C18orf54, C21orf58, C2CD4C, C2orf72, C4orf46, C5orf34, C5orf46, C6orf141, C7orf57, C9orf153, CA2, CA9, CACNA2D2, CAGE1, CALHM2, CALHM6, CALML5, CAMK2B, CAMK4, CARD14, CARMIL3, CASP14, CCBE1, CCDC14, CCDC15, CCDC150, CCDC34, CCDC68, CCDC77, CCDC78, CCDC8, CCDC88A, CCK, CCNA1, CCNA2, CCNB1, CCNB2, CCNE2, CCNF, CCNG2, CD248, CD276, CD4, CD52, CD8A, CDA, CDC20, CDC25A, CDC25B, CDC25C, CDC45, CDC6, CDC7, CDCA2, CDCA3, CDCA5, CDCA8, CDH11, CDH16, CDHR1, CDK1, CDK2, CDKL2, CDKN1C, CDKN2A, CDKN2C, CDT1, CEMIP, CENPA, CENPE, CENPF, CENPH, CENPI, CENPK, CENPL, CENPM, CENPN, CENPO, CENPP, CENPQ, CENPU, CENPW, CEP112, CEP128, CEP152, CEP55, CEP72, CEP78, CES3, CFAP20DC, CFAP45, CFAP96, CHAC1, CHAF1A, CHAF1B, CHEK1, CHEK2, CHGB, CHI3L1, CHN2, CIART, CIMAP1C, CIP2A, CIT, CKAP2L, CKB, CKS1B, CKS2, CLDN17, CLDN19, CLDN5, CLIC3, CLMP, CLSPN, CLSTN2, CLXN, CMTM7, CNGA1, CNGB1, CNTN1, CNTNAP1, CNTRL, COL12A1, COL13A1, COL1A1, COL4A1, COL4A2, COL5A1, COL5A2, COL5A3, COL6A3, COTL1, COXFA4L2, CPAP, CPNE2, CPNE8, CPVL, CRABP2, CRACR2A, CRCT1, CRIP1, CRIP2, CRLF1, CRLF3, CRMP1, CSF3, CSMD3, CSPG4, CTNNAL1, CTSC, CTSE, CTSV, CWH43, CXCL14, CYB5R2, CYP26B1, CYP27B1, CYP27C1, CYP2C18, CYP2W1, CYP4F22, CYS1, CYTH4, DAPP1, DBF4, DBF4B, DCLRE1B, DDIAS, DDN, DEPDC1, DEPDC1B, DHDH, DHFR, DHRS9, DIAPH3, DIRAS3, DISP2, DKK3, DLGAP5, DLX2, DLX5, DMKN, DNA2, DNAH11, DNAH2, DNAJB5, DNASE1L3, DNER, DNMT1, DNMT3B, DOCK10, DOCK11, DOCK6, DONSON, DPF1, DPF3, DPP4, DPYD, DPYSL2, DPYSL3, DRP2, DSC1, DSC2, DSCAM, DSCC1, DSG1, DSG4, DSN1, DSP, DTHD1, DTL, DTNA, DTYMK, DUSP6, DYSF, DZIP3, E2F1, E2F2, E2F7, E2F8, ECI2, ECT2, EDNRA, EFHC2, EFNA3, EFR3B, EIF5A2, ELFN2, ELN, ELOVL6, EME1, EML6, EMP3, ENDOU, ENG, ENO2, ENOX1, ENTPD2, EPB41L2, EPB41L4B, EPHA8, EPHX3, EPOR, EPS8, ERCC6L, EREG, ERFE, ERP27, ESCO2, ESPL1, ETV1, ETV4, EXO1, EXOC3L2, F3, FAAP24, FADS2, FADS6, FAM111B, FAM25A, FANCA, FANCB, FANCD2, FANCG, FANCI, FAR2, FASN, FAT4, FBN2, FBXO5, FDPS, FEN1, FERMT2, FETUB, FGD3, FGFBP1, FGFR4, FGG, FHOD1, FICD, FIGNL1, FIRRM, FKBP1B, FLG, FLI1, FLNA, FNDC11, FNDC4, FOXA2, FOXL1, FOXM1, FOXN1, FRMPD1, FSCN1, FSD1L, FST, FSTL1, FUT1, GAL, GALE, GALK1, GALNT1, GALNT13, GALNT14, GALNT6, GAS2L3, GDPD2, GGH, GINS1, GINS2, GINS4, GJA3, GJA5, GJB2, GJB6, GJC1, GJC2, GLB1L3, GLDC, GLI1, GLIPR1, GLT8D2, GNAO1, GNG11, GNRHR, GOLGA7B, GPC6, GPER1, GPM6B, GPR137C, GPR15LG, GPR19, GPSM2, GREB1L, GREP1, GRIN3B, GRIP2, GRK5, GSDMA, GSDMC, GSDME, GSTA4, GTSE1, H1-1, H1-5, H2AC11, H2AC12, H2AC13, H2AC14, H2AC16, H2AC4, H2AC8, H2AX, H2AZ1, H2BC11, H2BC13, H2BC14, H2BC15, H2BC17, H2BC3, H2BC9, H3C1, H3C10, H3C12, H3C13, H3C2, H3C3, H3C4, H3C7, H3C8, H4C1, H4C11, H4C3, H4C4, H4C6, H4C9, HACD4, HAPLN3, HASPIN, HAUS5, HCK, HCLS1, HECW1, HELLS, HEPHL1, HERC3, HERPUD1, HES5, HES7, HHIPL2, HIF3A, HJURP, HLA-DPB1, HMCN1, HMGA2, HMGB2, HMGCS1, HMMR, HNMT, HPRT1, HRCT1, HROB, HS3ST2, HSH2D, HSPA13, HTRA1, HVCN1, HYAL1, HYAL3, ICAM2, ICAM5, IFITM2, IGF2, IGF2BP3, IGFBP5, IGFBP7, IGFL1, IGFL2, IGFL3, IGSF9B, IL11, IL13RA2, IL17RE, IL1A, IL1B, IL1R2, IL1RAPL2, IL22RA1, IL23A, IL23R, IL27RA, IL31RA, IL33, IL33R, IL34, IL36G, IL36RN, IL7R, IMPDH1, INCENP, INHBE, INO80C, INPP4B, INSC, IQGAP3, IRAG1, ITGA10, ITGA2B, ITGA5, ITGAX, ITGB3BP, ITGB5, ITGBL1, ITPR1, IVL, IZUMO1, JDP2, JPH2, KATNAL1, KCNE1, KCNK7, KCNMB4, KCNQ5, KCTD16, KCTD9, KDR, KIAA1549L, KIF11, KIF12, KIF14, KIF15, KIF18A, KIF18B, KIF20A, KIF20B, KIF21B, KIF22, KIF23, KIF24, KIF26A, KIF2C, KIF3C, KIF4A, KIFC1, KIRREL3, KISS1R, KLF12, KLF8, KLHL4, KLK1, KLK14, KNL1, KNSTRN, KNTC1, KPNA2, KRABD1, KREMEN2, KRT1, KRT10, KRT14, KRT16, KRT17, KRT24, KRT37, KRT5, KRT6A, KRT6B, KRT6C, KRT75, KRT77, KRT78, KRT9, KRTDAP, KSR1, L1CAM, LAMB1, LAMC2, LAPTM5, LCE3E, LCK, LDHA, LEP, LEPR, LETM2, LGALS9B, LGALS9C, LGR6, LHB, LHFPL6, LIG1, LIN54, LIN9, LIPG, LIPK, LIPN, LIX1L, LMCD1, LMNA, LMNB1, LMNB2, LOX, LOXL2, LPAR5, LRAT, LRMDA, LRRC34, LRRC74B, LRRC8C, LRRCC1, LRRK2, LSP1, LSS, LTBP1, LTBP2, LUZP2, LY6D, LY6G6C, LYL1, LYPD3, LYPD5, LYPD6, MAD2L1, MALL, MAMDC2, MAP3K20, MATN3, MBOAT2, MCF2, MCHR1, MCM10, MCM2, MCM5, MCM6, MCM8, MCTP1, MCUB, MELK, MEOX1, MESP2, MFAP5, MFNG, MGAM, MGP, MICAL1, MICAL2, MIS18A, MKI67, MLLT11, MMP1, MMP10, MMP7, MMP9, MMRN2, MMS22L, MND1, MNMIP1, MNS1, MPZ, MREG, MRGPRF, MRGPRX3, MSANTD1, MSH5, MSMO1, MSN, MST1R, MT2A, MTBP, MTFR2, MTHFD1, MTMR11, MUC5AC, MUCL1, MVD, MYADM, MYBL1, MYBL2, MYH15, MYLK, MYLK2, MYO3B, MYO7B, MYOM3, MYPN, MZT1, NAALADL1, NACAD, NAGS, NANOG, NAV1, NBEAL2, NCAPD2, NCAPD3, NCAPG, NCAPG2, NCAPH, NCF1, NDC80, NDRG1, NEIL3, NEK2, NEMP1, NES, NEURL1B, NGEF, NID1, NID2, NLGN1, NLRP1, NLRP10, NLRP14, NMB, NME7, NMU, NOD2, NOS1, NOSTRIN, NPR3, NR2E3, NRARP, NRG1, NRM, NRXN3, NSD2, NT5DC3, NT5E, NTAN1, NTSR1, NUDT1, NUF2, NUP37, NUSAP1, NXPH4, NYAP1, OAS3, OASL, ODC1, ODF2, OGDHL, OIP5, ONECUT3, ORC1, ORC6, OTOP3, OVOL1, OXTR, P2RX7, P3H2, P4HA3, PADI3, PAG1, PAK3, PALD1, PAPLN, PAQR4, PAQR5, PAQR8, PARPBP, PBK, PBX4, PCDHGC5, PCLAF, PCOLCE2, PCSK9, PDCD1LG2, PDE10A, PDE2A, PDE4B, PDLIM2, PDLIM7, PDPN, PEAR1, PER1, PER2, PER3, PEX5L, PGBD5, PGK1, PGLYRP3, PGLYRP4, PHACTR3, PHF19, PI3, PIF1, PIMREG, PINLYP, PIP4P2, PIWIL1, PKIB, PKMYT1, PKN3, PLA2G3, PLA2G4A, PLA2G4D, PLA2G4E, PLAGL1, PLCB2, PLCD4, PLD5, PLEK2, PLEKHG5, PLEKHN1, PLGRKT, PLK1, PLK4, PLPP7, PLPPR5, PLXNC1, PNMA8A, POC1A, PODNL1, POGLUT3, POLA2, POLE2, POLQ, POU2F3, PPBP, PPEF1, PPFIA4, PPP1R14A, PPP1R1B, PPP2R2C, PRC1, PRDM8, PRIM1, PRIM2, PRMT8, PROC, PROCA1, PROCR, PRRT4, PRSS1, PRTN3, PSMC3IP, PSRC1, PSTPIP1, PTGS2, PTPRE, PTPRO, PTPRZ1, PTTG1, PYY, QPRT, RAB36, RAB3D, RAC2, RACGAP1, RAD51, RAD51AP1, RAD54B, RAD54L, RAET1L, RAMP1, RAP1GAP, RAPSN, RASA4, RASA4B, RASGEF1A, RASGRF1, RASIP1, RBL1, RBM44, RBM46, RDM1, RECQL, RECQL4, RERG, RFC2, RFC3, RFC4, RFC5, RFLNB, RFTN1, RGN, RGS17, RGS2, RGS20, RHEBL1, RHOBTB2, RHOH, RIBC2, RIPPLY3, RMI2, RNASEH2A, RNF222, ROS1, RPA3, RPL39L, RRAD, RRM1, RRM2, RSPH14, RTKN2, RUMY1, RUMY2, RUMY3, RUMY4, S100A10, S100A2, S100A3, S100A4, S100A5, S100A8, S100A9, S1PR1, SACK1C, SACK1D, SAMD11, SAPCD1, SAPCD2, SARDH, SASS6, SBSN, SCD, SCG2, SCLT1, SCN4B, SCUBE2, SDR16C5, SDR9C7, SELPLG, SEMA3A, SERPINB12, SERPINB2, SERPINB4, SERPINB7, SERPINE1, SGO1, SGO2, SH2D5, SH3BGRL3, SH3RF2, SH3TC2, SHCBP1, SHF, SHISA6, SHISAL1, SIGLEC15, SKA1, SKA3, SLAMF9, SLC10A6, SLC13A5, SLC14A1, SLC16A9, SLC17A9, SLC23A1, SLC25A18, SLC26A9, SLC28A3, SLC2A3, SLC35F3, SLC38A4, SLC39A2, SLC39A8, SLC4A4, SLC5A1, SLC6A15, SLC6A8, SLC7A8, SLC9A5, SLCO4A1, SLFN11, SLFN13, SLURP1, SMC2, SMC4, SMIM10, SMOC2, SMTN, SNCB, SNX10, SOAT1, SPAG5, SPARC, SPC24, SPC25, SPDL1, SPINK6, SPMAP2, SPMIP5, SPOCD1, SPON2, SPRED3, SPRR1A, SPRR1B, SPRR2A, SPRR2D, SPRR2E, SPRY4, SRGN, SRPX, SRPX2, SRSF12, SSUH2, STC1, STEAP1B, STIL, STK32B, STK40, STMN1, STMN3, STX11, STX1B, STX2, SULT2B1, SUSD2, SUSD3, SUV39H1, SYCE1, SYCE2, SYDE1, SYNE3, SYNPO2L, SYT11, SYT13, SYT5, TACC3, TAGLN3, TAMALIN, TBX18, TCF19, TEDC1, TEDC2, TEF, TEKT2, TENT5B, TFF1, TFF3, TFPI2, TGFB1I1, TGM1, TGM2, TGM3, TH, THBS1, THEMIS2, TICRR, TIMELESS, TINCR, TIPE1, TK1, TLDC2, TM4SF19, TMEM106A, TMEM154, TMEM156, TMEM255A, TMEM255B, TMEM35A, TMEM63C, TMEM74B, TMEM92, TMEM95, TMPO, TMPRSS11F, TMPRSS13, TMTC1, TNFRSF19, TNFRSF25, TNFSF18, TNNI3, TNNT1, TNS2, TONSL, TOP2A, TPM2, TPM4, TPPP, TPPP3, TPRG1, TPX2, TRAF5, TRAIP, TREM2, TRIB3, TRIM36, TRIM46, TRIM59, TRIP13, TROAP, TRPC6, TRPV3, TSPAN4, TTF2, TTK, TTLL11, TUBA1B, TUBA1C, TUBA4A, TUBAL3, TUBB, TUBB2A, TUBB2B, TUBB4B, TXNIP, TYMS, UAP1L1, UBASH3B, UBE2C, UBE2S, UBE2T, UCP2, UHRF1, ULBP2, UNC13A, UPK1A, UPK1B, UPP1, VEGFC, VGF, VIM, VRK1, VSIG1, VSIG8, VSTM2L, WDHD1, WDR54, WDR62, WDR76, WIPF3, WNT2B, WWTR1, XDH, XK, XRCC2, XRCC3, ZBED2, ZFP42, ZGRF1, ZHX1-C8orf76, ZNF114, ZNF154, ZNF367, ZNF492, ZNF670, ZNF69, ZNF695, ZNF714, ZNF724, ZNF726, ZNF730, ZNF85, ZWILCH, ZWINT
